Paper: PMC5619717
Gene lists read by software from the paper's tables and supplementary files (Rummagene). Names were converted to human gene symbols, whatever the organism studied; row order is not kept.

Column: pone.0184451.s001.xlsx-Cluster_1-Gene_ID
Caption: Lists of genes contained within Clusters 1, 2, and 3.(XLSX)  Click here for additional data file
Genes (289): AAGAB ABHD12B ACOT11 ACTG1 ACTN1 ACTR3B ADA2 ADAMTSL3 ADGRE2 AHCYL1 AKAP7 ALDH3A2 ALDH6A1 ALDH7A1 ANAPC15 ANXA5 AP4S1 APLP2 APOL6 ARCN1 ARID3A ARPC2 ARSG ASAH1 ATP6AP1 ATP6V0B ATP6V0D2 ATXN3 B3GNT6 B4GALT4 B4GALT5 BAZ2B BCAP31 C15orf40 C16orf54 C17orf113 C2orf69 C5AR1 C6orf62 CAP1 CAPG CCDC157 CCNI CD38 CD44 CD81 CDC20B CHP1 CILK1 CLN3 CMC2 COLEC12 COMMD4 COPG1 COQ10B CORO1C CREG1 CRK CTNNB1 CTSB CTSH CTSS CXCL16 CYB561A3 CYB5R4 CYBB CYP1B1 CYP27A1 CYP46A1 DAPP1 DDX51 DDX55 DFFA DIXDC1 DNAH2 DNAJC7 DOCK8 DPF2 DPYSL2 DRAM1 ECI2 EEF1A1 EIF1 EIF2S3 ELK4 ENO1 EREG FAM177A1 FCGR2A FGD2 FGR FKBP14 FKBP15 GALNT6 GATAD1 GATC GCM1 GGCX GINS4 GM2A GNS GPNMB GPR157 GRN GRSF1 GSDMA GSTP1 GTPBP10 H2BC15 H3-3A H6PD HAP1 HAPSTR1 HAUS2 HERC4 HMGB1 HNRNPL HOMER2 HSP90AA1 HSP90B1 IFNGR2 ILF2 IREB2 ITGB2 JUND KANSL1L KCNB1 KIAA0319L KIAA1210 KIAA1328 KRTCAP2 LAMP1 LAMP2 LETM1 LIAS LITAF LRRFIP1 LRRK1 LSP1 LYRM2 MAP2K2 MAP3K12 MAP4K2 MARCKS MGAT1 MGP MIOX MKNK1 MMP9 MOB1A MOCS3 MREG MRNIP MRTO4 MS4A7 MSN MTRFR MXRA7 MYH3 MYLK3 NBPF10 NCF2 NCOR1 NDUFA9 NEB NFKBIA NFKBIZ NIPAL2 NIT2 NMNAT1 NPC2 NPIPB4 NRDE2 NUAK2 NUCKS1 NUPR1 ORC6 OTUB1 P2RX7 P4HB PABPC1 PAG1 PARD6G PCSK7 PDP2 PEBP1 PGD PGF PHACTR4 PHLDB1 PIN1 PKM PLEKHH2 PPIA PRDX1 PRXL2C PSMA3 PSMB10 PSMD3 PTMA PTPN2 PTPN3 PTRH1 PYHIN1 QSOX1 RAP2B RCAN1 REL RIPOR3 RNF114 RNF115 RNF130 RNPS1 ROCK1 RPAP2 RPL27A RPL3 RPL34 RPL8 RPS2 RPS28 RPS6KA5 RRP8 S100A11 SAMD8 SAT1 SCN1B SERINC1 SET SGK1 SH3BP2 SIRPA SLC11A1 SLC12A9 SLC1A5 SLC25A37 SLC37A3 SLC60A1 SLC7A14 SLC9A4 SNRPD1 SNX2 SPATA33 SRRM1 ST3GAL1 STX7 SUGP2 SYTL1 TAPBP TDRD6 TFRC TMBIM6 TMC2 TMEM161B TMEM45A TMX1 TNFRSF1B TNNT2 TOR1AIP2 TP53 TRA2B TRAM1 TRIM41 TSLIG3B TSPAN14 TVP23C UEVLD UNC13D USP8 VIM VIRMA VRK3 XIAP YES1 ZBTB8A ZC3H10 ZFAND5 ZFP14 ZFP36L2 ZFX ZKSCAN1 ZNF106 ZNF22 ZNF483 ZNF557 ZNF558 ZNF701 ZNF793 ZSCAN25

Column: pone.0184451.s001.xlsx-Cluster_1-Associated_Gene_Name
Caption: Lists of genes contained within Clusters 1, 2, and 3.(XLSX)  Click here for additional data file
Genes (293): AAGAB ABCF1 ABHD12B ACOT11 ACTG1 ACTN1 ACTR3B ADA2 ADAMTSL3 ADGRE2 AHCYL1 AKAP7 ALDH3A2 ALDH6A1 ALDH7A1 ANAPC15 ANXA5 AP4S1 APLP2 APOL6 ARCN1 ARID3A ARPC2 ARSG ASAH1 ATP6AP1 ATP6V0B ATP6V0D2 ATXN3 B3GNT6 B4GALT4 B4GALT5 BAZ2B BCAP31 C15orf40 C16orf54 C2orf69 C5AR1 C6orf62 CAP1 CAPG CCDC157 CCNI CD38 CD44 CD81 CDC20B CHP1 CILK1 CLN3 CMC2 COLEC12 COMMD4 COPG1 COQ10B CORO1C CREG1 CRK CTNNB1 CTSB CTSH CTSS CXCL16 CYB561A3 CYB5R4 CYBB CYP1B1 CYP27A1 CYP46A1 DAPP1 DDX51 DDX55 DFFA DIXDC1 DNAH2 DNAJC7 DOCK8 DPF2 DPYSL2 DRAM1 ECI2 EEF1A1 EIF1 EIF2S3 ELK4 ENO1 EREG FAM177A1 FCGR2A FGD2 FGR FKBP14 FKBP15 GALNT6 GATAD1 GATC GCM1 GGCX GINS4 GM2A GNS GPNMB GPR157 GRN GRSF1 GSDMA GSTP1 GTPBP10 H2BC15 H3-3A H6PD HAP1 HAPSTR1 HAUS2 HERC4 HLA-DQA1 HLA-E HMGB1 HNRNPL HOMER2 HSP90AA1 HSP90B1 IFNGR2 ILF2 IREB2 ITGB2 JUND KANSL1L KCNB1 KIAA0319L KIAA1210 KIAA1328 KRTCAP2 LAMP1 LAMP2 LETM1 LIAS LITAF LRRFIP1 LRRK1 LSP1 LYRM2 MAP2K2 MAP3K12 MAP4K2 MARCKS MGAT1 MGP MIOX MKNK1 MMP9 MOB1A MOCS3 MREG MRNIP MRTO4 MS4A7 MSN MTRFR MXRA7 MYH3 MYLK3 NBPF10 NCF2 NCOR1 NDUFA9 NEB NFKBIA NFKBIZ NIPAL2 NIT2 NMNAT1 NOX5 NPC2 NPIPB4 NRDE2 NUAK2 NUCKS1 NUPR1 ORC6 OTUB1 P2RX7 P4HB PABPC1 PAG1 PARD6G PCSK7 PDP2 PEBP1 PGD PGF PHACTR4 PHLDB1 PIN1 PKM PLEKHH2 PPIA PRDX1 PRXL2C PSMA3 PSMB10 PSMD3 PTMA PTPN2 PTPN3 PTRH1 PYHIN1 QSOX1 RAP2B RCAN1 REL RIPOR3 RNF114 RNF115 RNF130 RNPS1 ROCK1 RPAP2 RPL27A RPL3 RPL34 RPL8 RPS2 RPS28 RPS6KA5 RRP8 S100A11 SAMD8 SAT1 SCN1B SERINC1 SET SGK1 SH3BP2 SIRPA SLC11A1 SLC12A9 SLC1A5 SLC25A37 SLC37A3 SLC60A1 SLC7A14 SLC9A4 SNRPD1 SNX2 SPATA33 SRRM1 ST3GAL1 STX7 SUGP2 SYTL1 TAPBP TDRD6 TFRC TMBIM6 TMC2 TMEM161B TMEM45A TMX1 TNFRSF1B TNNT2 TOR1AIP2 TP53 TRA2B TRAM1 TRIM41 TSLIG3B TSPAN14 TVP23C UEVLD UNC13D USP8 VIM VIRMA VRK3 XIAP YES1 ZBTB8A ZC3H10 ZFAND5 ZFP14 ZFP36L2 ZFX ZKSCAN1 ZNF106 ZNF22 ZNF385C ZNF483 ZNF557 ZNF558 ZNF701 ZNF793 ZSCAN25

Column: pone.0184451.s001.xlsx-Cluster_2-Gene_ID
Caption: Lists of genes contained within Clusters 1, 2, and 3.(XLSX)  Click here for additional data file
Genes (60): ACTB ALDH16A1 ANXA2 ATP5MJ CCNDBP1 CD68 CHP1 CLK3 CNKSR3 CNN2 CORO1C CTBP1 CTSB CTSD CTSS CYB5R5 ENTPD1 FCER1G GM2A GPNMB GPX1 GRM6 HNRNPH1 KCNJ15 LAMP1 LAPTM5 LGALS3 LIPA MAP4K2 MORC4 NBPF10 NMNAT1 NMT2 NXPE3 PCBD2 PIK3AP1 PIN1 PRKCB PSAP PSMD9 RFFL RNASEK RPL41 RPLP1 RPS27 S100A6 SCUBE1 SH3BGRL3 SLC41A2 STARD4 TASOR TMA7 TMEM168 TMEM45A TMSB10 TNFAIP2 UBB USP22 WDPCP ZC3H8

Column: pone.0184451.s001.xlsx-Cluster_2-Associated_Gene_Name
Caption: Lists of genes contained within Clusters 1, 2, and 3.(XLSX)  Click here for additional data file
Genes (62): ACTB ALDH16A1 ANXA2 ATP5MJ CCNDBP1 CD68 CHP1 CLK3 CNKSR3 CNN2 CORO1C CTBP1 CTSB CTSD CTSS CYB5R5 ENTPD1 FCER1G GM2A GPNMB GPX1 GRM6 HLA-A HLA-B HNRNPH1 KCNJ15 LAMP1 LAPTM5 LGALS3 LIPA MAP4K2 MORC4 NBPF10 NMNAT1 NMT2 NXPE3 PCBD2 PIK3AP1 PIN1 PRKCB PSAP PSMD9 RFFL RNASEK RPL41 RPLP1 RPS27 S100A6 SCUBE1 SH3BGRL3 SLC41A2 STARD4 TASOR TMA7 TMEM168 TMEM45A TMSB10 TNFAIP2 UBB USP22 WDPCP ZC3H8

Column: pone.0184451.s001.xlsx-Cluster_3-Gene_ID; pone.0184451.s001.xlsx-Cluster_3-Associated_Gene_Name
Caption: Lists of genes contained within Clusters 1, 2, and 3.(XLSX)  Click here for additional data file
Genes (13): CNN2 DNAJC13 FTH1 FTL FUCA1 LAPTM4A LYZ MYL12A NABP1 PTRH1 SORL1 WDPCP ZNF70
